Paper: PMC2940958
Gene lists read by software from the paper's tables and supplementary files (Rummagene). Names were converted to human gene symbols, whatever the organism studied; row order is not kept.

Column: v1.xml-Table_1-CYPs_Targeted
Genes (5): CYP2E1, CYP2D6, CYP1A2, CYP1B1, CYP1A1
